Paper: PMC9067473
Gene lists read by software from the paper's tables and supplementary files (Rummagene). Names were converted to human gene symbols, whatever the organism studied; row order is not kept.

Column: KRNB_19_2066334.nxml--Target_s
Caption: the most common administration route for RNA-based therapeutics for neurological diseases and neuromuscular disorders (**Table 1**)  RNA therapeutics in clinical development for treatment of neurological and neuromuscular diseasesSMN-2 exon 7Dystrophin exon 51Dystrophin exon 53Dystrophin exon 45TTRSOD1FUSC9ORF72XPO1DNM2MAPTRLRRK2SNCACD49dHTTUBE3GFAPSCN1A
Genes (10): DNM2, FUS, GFAP, HTT, LRRK2, SCN1A, SNCA, SOD1, TTR, XPO1
